Paper: PMC7165679
Gene lists read by software from the paper's tables and supplementary files (Rummagene). Names were converted to human gene symbols, whatever the organism studied; row order is not kept.

Column: IUB-61-591.nxml--Solute_carrier
Genes (6): SLC6A15, SLC6A16, SLC6A17, SLC6A18, SLC6A19, SLC6A20
